Source: Rummagene, which extracts columns of genes from supplementary tables. Genes are given as human symbols even where the study used another organism, and not in the table's order.

Genes (1165): CBX6, COG2, MFHAS1, PRMT6, HTR6, RCN2, GFM1, ZBTB39, PRR5-ARHGAP8, SORT1, AGO1, KDM4A, SPATA2L, PIK3R1, C2CD2, TLR5, ZDHHC16, ZNF41, TRMT61B, UTP4, EPN3, ATP13A2, RFX5, FBXL19, GAS2L1, DHFR, SSX2IP, WDR81, GABRP, LNP1, CIC, TRAM2, BCL2L14, ABCA2, LTO1, INTS1, AASDH, POLR1B, ENDOG, TMEM168, MAT2A, LASP1, DPH5, TBC1D2, PIP4K2B, ZNF629, SDC3, CCT7, NF2, AMACR, NBEAL2, INTS7, PROM1, TMEM245, KLHL11, CCT5, AGAP3, RPUSD2, KIAA0513, PRKCZ, NIPAL3, LYSMD4, TOMM40L, PRKDC, NCBP1, ST3GAL6, SENP8, OAT, POFUT1, MTRR, CMTR2, AMD1, CCDC127, LASP1NB, MOCS2, ITPRIPL2, POFUT4, DIPK1A, FRK, COG8, OSBPL5, ARHGEF37, PEX1, PRMT5, PRKAR2A, DOP1B, ZNF813, RETSAT, CTIF, SCAP, RHBDD3, ZNF708, KBTBD3, SLC27A4, SEC24C, ABCE1, GPAM, ESRRA, MATN2, MAPKAPK3, PHETA1, METTL3, ADH6, SF3A3, ITGAE, TLR1, MROH6, ZC3H8, ZDHHC23, HOMER2, TXNRD3, ZNF35, ZNF845, FZD1, RGS2, NDC1, RPL7L1, SLC30A5, CANT1, ALG12, CD36, B4GALT2, PKDCC, HMBS, DFFB, ASB13, VNN1, MANEA, PARP10, CLIP3, REPIN1, RAB3D, MYO1A, ADPRS, GRAMD1B, RASSF10, IGSF5, COL18A1, XPO6, PLEKHA6, NMT1, TGFBR2, TMEM229B, FZD7, MLYCD, AKR1B10, ASF1A, KANK1, LPCAT3, ZNF566, ACE2, MTIF2, FAM131B, RNF123, CYB561D1, C11orf86, MAN2A2, RIOK2, ZBTB14, USP22, KDM4B, SLC25A13, CEBPZ, UCHL1, CYP26B1, UBE3C, TTC13, SCYL3, TXLNG, FURIN, RHCE, NOP9, DENND1C, LUZP1, HES1, ZNF605, RTL6, HS6ST3, GCLM, SLC16A3, FBXO9, LZTS3, PARS2, GRAMD4, FBXO41, KRT15, SEC11C, PRX, EIF2B3, IRAK1BP1, AGPAT3, NUAK1, TSR1, SLC12A2, SCRIB, RAB11FIP5, MYBPC1, MKNK2, NOL6, MTNAP1, CHDH, POLR3F, DPH2, IQCN, ZBED1, ZNF552, VANGL1, CASZ1, BOK, TET3, ABR, MAB21L3, GSTA1, ANKRD46, MFAP3, SMYD4, ALG11, IRS1, ZNF16, ZNF512B, LDAH, SCARF1, SLC35D1, TUBA1C, ILDR1, KREMEN1, LIMD1, SLC45A3, MBD3, ABCB10, PEX12, ZNF396, TRIM32, BICD2, GALNT10, SLC26A3, RNF20, ATL1, CLCN2, TMEM171, GRK6, PATZ1, ALG14, PSMD2, CCDC85C, DNAJC5, SBF1, AFAP1L2, C1orf226, SPTBN2, AIFM3, SLC38A12, SNX19, HYLS1, TBC1D4, ZC3H7B, PACS2, PEX6, PPP1R3G, TYSND1, PPP1R3D, USP45, ZNF510, INTS13, ZSWIM3, ZNF468, DAB2IP, ZNF75A, AGMAT, LIMS2, HEATR5A, ZNF717, RRP1B, ZFP41, CSTF1, KIFC3, MLXIP, NIBAN1, PLAC9, LRRC14, KIF1C, MPHOSPH10, ELFN2, DNMT3A, ZNF544, RBM20, PKMYT1, SYBU, SETDB2, GPAA1, RARS1, MRM2, CYB561, APBA1, XYLB, IRF2BP1, RHOBTB2, GATM, SAMD12, CROT, VPS9D1, CCNF, TOR4A, ZNF658, TMEM250, ZFTA, IL18, AKR1C3, TOMM40, UGT2B17, ACVRL1, ACKR4, RAD50, CCDC51, TRPM4, SACK1F, IQANK1, ATXN1L, CEP170B, TBC1D16, TSLIG3A, CTR9, GRAMD2A, HIF1AN, ZBTB40, FAM20B, AQP10, KLHL36, ACY1, LBH, B4GAT1, ZNF488, RNF216, FRMD4A, PTCD2, LRP5, NDST1, GLE1, HEMK2, MTOR, RAP1GAP2, SIRT4, G6PC1, ATP2C2, LCMT2, TNPO1, TECPR2, ATG16L1, EEF1B2, RFT1, NR2F2, ALDH3B1, MXD4, DCTN1, EEF2KMT, YEATS2, HDAC4, SLC10A1, IMPACT, KDM1B, DNMBP, SOCS7, PTPN3, NEURL1B, SPTLC3, PITPNM1, PGBD2, DVL1, RPAP1, SLC27A3, ZNF181, SNX33, OTUB2, PRLR, LRRC20, TIMM21, SLC4A2, SLC3A1, PLIN2, PITPNM3, CLP1, CARD6, FASTKD5, TFB2M, BLNK, GTF3C4, CYP27A1, IPO5, HIPK2, RNF144A, ZNF281, NACC1, TWNK, CHD1L, ABCA3, VSIG10, DNAJC13, EVI5L, KSR1, CCN4, LZTS2, MTERF3, SCRN3, NSD1, CITED2, PYGB, AIRIM, UGT2B7, SLC2A2, SLC9D1, MAMDC4, HCN4, BMP3, ALG1, ABCC2, AGFG2, TMEM184C, WASF2, PI4KA, BTBD9, ARMC6, ZNF28, SLC5A1, C1QBP, CCT6A, PPFIA4, ASL, CD99L2, PTPRG, HECTD3, MLH3, TSTD2, TTC27, SNX7, TONSL, ASTE1, CARS2, WRNIP1, AGRN, PARK7, DYNLL1, ALDOB, TASOR, KIF13B, ATP7B, PTAR1, TTPAL, DGCR8, ARPIN, TMEM64, NLRP6, TSPAN17, PRR12, MLEC, DTX4, ZXDC, BRI3BP, SMPD3, PSD4, UNC5B, SPTB, CAD, NCLN, DENND11, CCDC86, INTS10, ABHD6, RCC1L, CSMD2, FBH1, ZNF92, SUOX, VILL, VWA2, KIAA1143, TMT1B, HDHD5, DYNC1H1, SKI, CES2, HDAC11, WDR5, NACC2, GLB1L2, DHFR2, AP4S1, PLXNC1, BCDIN3D, BCAR3, PPM1F, MAFK, JMJD8, TXLNA, MT1E, GUCY2C, ARHGEF11, PTPRB, DDX20, FAM217B, FGFR3, BCR, RBM43, SDSL, GCN1, CAPN15, PRDM11, NDUFC2, MICAL2, CDK6, BCS1L, RCOR2, FAN1, PSMC3IP, BRD3, ELP1, ARF3, ZNF319, NLRX1, GDI2, CUEDC1, DHX37, BSCL2, FERRY3, ZNF780B, SLC43A2, TRAK2, ZPR1, MYCBP2, CAMKK2, SH3BP4, OXSM, NEK9, NELFB, ZNF614, TFDP2, KCNE3, MARS2, TCEANC2, HENMT1, DDI2, NOL11, ZNF607, AFG3L2, PARP1, LARGE1, WSCD1, SNX17, PTPN18, ATIC, COBL, DISP2, WDR3, KHK, HGH1, BLTP2, CDK4, LZIC, TLN2, FOLH1, C1orf116, SAMM50, CNNM3, PRRC2B, DKC1, RCBTB1, VSNL1, FAM47E, CYP2R1, IPO13, PON3, HSPA4, PTER, PPIL1, RIOX2, FAM168B, WDR35, EIF3L, KLHL31, SLC30A2, PLCD3, ZFP30, CERK, F8, LYZ, UBN1, MRPL45, ZNF219, TMEM129, MOCS3, KLHL23, PLEKHA2, RAB11FIP3, CEP290, DOK3, TRIP11, ICE1, CRYBG3, MAPKAP1, C22orf23, LAMC1, NR1H4, MDN1, KIAA1549L, HTATSF1, MEPCE, ABHD15, TMEM164, HPS6, FASN, RAP1GDS1, POP1, H6PD, ADH4, NADK, NMNAT1, CAMK1, DAB2, NATD1, ATXN7L3, RXRA, EARS2, PDPK1, ZNF589, QRICH2, COL5A3, WDR36, TARBP2, STIM1, LRRC47, IBA57, SAP30L, FADD, MIEF1, VARS1, PFKFB4, SNX8, DUSP3, SLC36A1, FBXW12, FKTN, INPP5J, AKAP1, ZNF646, CHP2, LRRC3, KIF13A, CPS1, TOM1L2, MEP1B, CNNM1, TTL, NCOA5, ABCD1, GAB2, NPR2, CASTOR2, ALDH16A1, KNOP1, ZC3H4, SKP2, MRTO4, HNF4A, STRADB, AP3M1, KHNYN, TBL2, PPID, EGLN1, STARD7, CLCN7, TNFSF10, ZNF253, KLHL29, RTL10, KLHDC3, IFRD2, LZTR1, PCNA, HIC2, MTRES1, BCL2L15, FSAF1, TOR3A, ITPKB, NAGPA, REXO4, APPL1, PSKH1, TNNI1, THRB, GPR153, KITLG, KIFBP, NEU3, POLR3H, ERICH5, SI, FAM53B, KCNG1, PLA2G4F, STX19, FKBP3, MAPK13, PYCR3, ACOX2, VARS2, P3H4, OPA3, PRR5L, LRRC71, CILK1, LARS2, SYT12, SLC22A23, ALAD, ZNF790, AIMP2, MOAP1, PPP1R9B, BRPF3, KLHL27, SREBF2, RAB11FIP4, ZDHHC14, RGP1, PSPH, TREH, RPL6, PDXK, VPS26B, LLGL1, LRATD2, MON1A, TMEM140, PEX11A, METTL13, MT1M, PMS1, NOMO3, MEST, EPHB6, PRDM16, EDEM3, CDC42BPG, ALDH5A1, IL17RD, LAMA1, SLC35E2B, TK2, TRIM65, NOP56, ZFP3, GYG2, ALDH3A2, ESYT3, ZNF770, HEATR3, SLC25A20, PCNX3, DGKQ, DUSP14, TUBAL3, BEST1, TKFC, SLC26A1, ZFP62, PMM2, DMTN, SCRN1, TMEM102, ADCY9, SLC1A1, EPHA1, GNA11, EXD2, AHCY, BMP4, ANKRD16, FERMT1, KPNB1, MS4A8, WDR12, LRRC45, USP5, BAHCC1, MFNG, ALDH1B1, MEGF8, B3GNT6, POLR1A, MGAT5, PINK1, CFTR, NAT1, PITPNM2, MRS2, SLC35C1, DPP3, GNA12, RECQL4, MVB12B, MRPL3, ACVR1C, RWDD2B, ENDOD1, ABL1, CCT2, SLC2A5, ME2, ZNF285, ANAPC1, CCDC121, BATF, SLF2, RAB5IF, LRATD1, PCM1, MTFMT, ZNF525, SSH1, HEATR1, MYEOV, BOP1, ENC1, FBXL4, SRPRB, SMG8, CCDC25, SACK1E, ZBED4, CLCN5, HACD3, TTC7A, ZNF302, NIPAL2, GPR180, MRPL30, CHST6, ACACB, RIC8A, SCO1, SPHK2, TBC1D13, H2BC12, PKP2, EIF5, CUL7, MGAT3, STK35, XKR8, MREG, APC2, CDC42BPB, AKT2, IFNE, ZBTB7B, MS4A10, SLC25A15, BRF2, ZNF783, RPUSD1, ENTPD6, NEURL4, PPP1R10, MINK1, CCDC88C, DGKD, ARAP1, ZNF618, KCNMB3, NHSL3, SYNPO, SMIM31, ATP2A3, AP5B1, TBC1D7, PLD1, TMPRSS15, PTPRU, ACO2, GCNT4, INTS8, CLASP2, GLYCTK, GPATCH11, HECTD1, CYTH3, ZNF445, ANO4, ALKBH8, RIMKLA, DHX32, SOX13, MMP24, MYO18A, ENTPD5, FLRT3, LETM1, UVSSA, ZNF180, PCDH1, POMT2, ZNF124, AVIL, TEF, NID2, RBM45, ARHGEF18, TBCC, PCSK6, ECE2, HBS1L, ZBTB4, IPO11, WDR77, CPO, ACSS1, ZNF37A, LARP1, GPAT3, ARHGAP35, TMCC1, PPM1H, SETD7, SYTL5, ARHGEF17, RNF43, PSMC1, MBTPS1, IL17D, MTHFR, MFSD6L, HSPA8, UNC119B, MYOM3, COL4A3, LRRC66, EPHA10, ESRP2, ZNF311, RNF170, TGIF1, URB2, ATP5F1A, KRCC1, MT1A, PLK1, MRPS25, GPR68, TMTC4, JRK, LYAR, KLHL35, PEX5, EEF1AKMT1, ENGASE, NUP210, CYP3A4, NDUFS1, FYCO1, UCK2, DNAH3, SCAMP5, EXTL3, PLCL2, SULT1C3, ARV1, ANKS6, POLRMT, ZBTB47, KAT14, PIGW, SGSM2, GCLC, SLC46A1, UMPS, RIOX1, ATP8B2, CBR1, NIPAL1, SLC24A1, THNSL1, SH3PXD2A, C2orf72, MYH7B, YKT6, EBNA1BP2, FMO4, RPS6KA4, L3HYPDH, MRM1, C1orf216, CCT4, TNRC18, SARM1, TUBA1B, PEAK3, TFIP11, LRP3, RAB15, CUL5, XYLT1, DCBLD1, GPRC5B, NEK10, MIOS, IQCE, NCAPD2, TARBP1, RBM15B, PTPRN2, LAMB1, CEP192, MBLAC2, AGGF1, ANGEL1, DGKZ, CEBPA, MRO, SAMD9, VAC14, ZNF740, ZNF862, ZSCAN31, ACOT11, PGPEP1, FOCAD, RANBP6, ZNF689, DNAAF2, MED22, CDC23, TECPR1, CACFD1, DMPK, NOMO2, ANKEF1, APEH, TIGD2, SIRT5, CHD3, NUP37, ZNF45, UNC13B, MAZ, C9orf40, DISP1, SYT5, ZNF395, DIS3L, CAMK2G, UBFD1, TBC1D9B, GPR17, AMFR, UFL1, MAN2B1, USP40, RNF14, PYROXD2, MYH15, RXRB, NKAPD1, ZKSCAN5, APOL3, IFIT3, TCFL5, MT1H, DAGLA, AXL, MOGAT2, TMEM185B, THRA, SULT2A1, NUP133, STAB2, CTDSP2, COX18, FRAS1, PLA2G12A, ZBTB42, UBTF, TEX2, IRAK1, CP, SMG6, PUS3, ATRN, SUMF2, KLHL34, AP3S2, HDDC2, ZHX3, ESCO2, ISX, ARFGEF3, TMEM94, RABL6, VPS13D, UNC5D, SRM, TYRO3, KCNAB2, ZNF485, BTC, LMTK1, KLHL12, KCTD2, ATP11A, SLC7A6OS, POLR3B, TSHZ1, RPGRIP1L, SHLD2, ANKRD52, B3GALT5, PSMD1, ADCY6, SIAE, SLC25A34, PNO1, ZFYVE9, MECOM, FOXA1, EHMT2, TAOK2, OMA1, KMT2D, POLG, PTPN22, SH3BP5L, PNPO, COA7, DIPK2A, ACE, MAVS, PPCS, CRACDL, OIT3, OBSCN, ELOVL6, UGT2B15, ZNF350, NABP1, FAM120A, SH3TC2, DCAF13, P2RY2, NBN, NIBAN2, ZCCHC14, GNPAT, MT1G, KATNIP, SCAND3, VNN2, PTPRF, SRXN1, TUBA4A, CCDC9B, RPS6KC1, TTYH3, DNAJC14, KLF13, ACVR2B
Column: ppat.1008851.s008.xlsx-DWN_expec_sig_p_val_0_05-GeneSymbol

Genes (20): MIEF1, HPS6, BLTP2, TRAM2, FBXO41, MAB21L3, MAT2A, NOP9, B4GAT1, MAVS, MEGF8, LETM1, NSD1, GALNT10, ITPRIPL2, ZC3H7B, TUBAL3, RTL6, PSD4, IQCE
Column: ppat.1008851.s008.xlsx-DWN_expec_genes_overlap-Common_to_all

Genes (84): MGAT3, SNX19, ZNF862, USP22, PITPNM3, PCSK6, ARHGAP35, DENND1C, RTL10, PHETA1, RAB11FIP4, SPHK2, TECPR1, SH3BP5L, CYTH3, SCRIB, FAM53B, NDST1, CYB561D1, HIF1AN, KDM4B, ZNF488, C1orf226, VANGL1, ARPIN, ATP13A2, IRAK1, AGPAT3, NACC1, BCR, TSPAN17, TAOK2, NCAPD2, CUEDC1, CNNM3, UBN1, SKI, TBC1D13, LRATD1, TBC1D16, TMEM250, MLEC, UNC119B, THRA, BTBD9, CBX6, ATXN7L3, ABHD6, GNA12, H6PD, SLC45A3, NLRX1, KREMEN1, SAMD12, ZBTB42, PEX11A, XYLT1, RAB3D, ZBED1, GNA11, ZNF740, PSKH1, DGKD, GRAMD1B, KLF13, PTPRB, ABL1, ANKRD52, MGAT5, KHNYN, TOR4A, ARHGEF37, SOCS7, LARGE1, CCDC9B, TYRO3, SACK1F, EXTL3, ANKS6, TOMM40L, CCDC85C, SCRN1, PNPO, PGPEP1
Column: ppat.1008851.s008.xlsx-DWN_expec_genes_overlap-Common_to_Duodenum_Jejunum_and_Colon

Genes (18): RPS6KA4, POLR3H, LRP5, FOXA1, ZNF544, IRS1, PRMT6, POLR1A, HCN4, BMP4, TMEM185B, EPHA1, ASB13, KIF13A, C2orf72, ABCE1, SLC4A2, STIM1
Column: ppat.1008851.s008.xlsx-DWN_expec_genes_overlap-Common_to_Jejunum_Ileum_and_Colon

Genes (36): CERK, OPA3, NIPAL1, FURIN, NCOA5, PRRC2B, RAB11FIP5, KRCC1, DENND11, ZFTA, ZSWIM3, MAN2A2, NIPAL3, NF2, ZNF75A, RGP1, MAPKAPK3, DISP1, TTC7A, MMP24, TMEM229B, SLC25A15, TEF, ZFP3, ZBTB47, NR1H4, KIAA0513, TOM1L2, MEPCE, ATP7B, HDAC4, WASF2, ADCY9, ZHX3, KIF13B, KIF1C
Column: ppat.1008851.s008.xlsx-DWN_expec_genes_overlap-Common_to_Duodenum_and_Colon

Genes (211): KIAA1549L, SRPRB, ATP5F1A, ACACB, HGH1, RANBP6, MAPKAP1, AIMP2, OMA1, CD99L2, DHX37, RASSF10, PRKAR2A, MTNAP1, CCT6A, POLRMT, SCRN3, PTPRU, EHMT2, RCC1L, EEF1B2, MYO18A, PYGB, ENTPD6, FBXO9, SLC25A20, TMEM129, HEATR5A, SYT12, VSIG10, TMEM102, SULT1C3, LZTS3, ZNF510, SNX17, NIBAN2, AKR1B10, ABCC2, RIOX1, TRIP11, ABCA3, CRACDL, CDC23, ALDH3A2, SCAND3, SKP2, NEU3, RIC8A, PLA2G4F, TTC13, P3H4, PEX5, RFX5, PSPH, WDR5, DKC1, FADD, UBTF, IBA57, SLC35C1, TMEM168, RNF123, FAM217B, AGGF1, ALG12, CEP192, ATIC, INTS13, AIRIM, POLR1B, B3GNT6, DNAAF2, SLC25A13, SNX8, CYP2R1, SLC26A3, LRATD2, HENMT1, GNPAT, EPHA10, POP1, SLC27A4, PSMD1, CYB561, TMCC1, HSPA8, TIMM21, MRS2, SLC9D1, STARD7, DGKZ, IRF2BP1, METTL13, GLE1, USP5, SH3TC2, HACD3, TCEANC2, TLR5, EDEM3, SEC24C, PPCS, HECTD3, KAT14, KLHL27, CNNM1, ZNF285, RPUSD2, URB2, PIP4K2B, SH3BP4, COX18, AP4S1, CITED2, PATZ1, RHOBTB2, GRAMD4, BRF2, FOCAD, SCAP, XPO6, RBM45, REXO4, SAMM50, SCYL3, PPM1F, NATD1, KDM4A, RHBDD3, MTIF2, GPAM, SPTBN2, ELOVL6, SLC30A5, SACK1E, NIPAL2, ESRRA, DFFB, ZBTB14, TRIM65, GABRP, SLC16A3, RNF170, MLH3, ZNF552, SLC24A1, SLC1A1, CCT4, PGBD2, VAC14, ERICH5, ZC3H8, PIK3R1, MBD3, TNNI1, XKR8, KIFBP, AFG3L2, EARS2, PKDCC, CCT7, ATRN, IPO5, ACOX2, SLF2, DIS3L, APEH, UBE3C, ST3GAL6, COG8, EIF2B3, MED22, THNSL1, ZNF525, FGFR3, TYSND1, WDR81, NOMO2, FERMT1, MTRES1, KNOP1, VPS13D, HDHD5, ZDHHC14, MLYCD, SLC35D1, TSR1, PINK1, CAMKK2, AGMAT, ITPKB, ZNF813, CAD, MECOM, ABHD15, CLCN2, LIMD1, VARS2, IFRD2, ALAD, PPP1R9B, PCNA, TEX2, ANAPC1, SMG8, CUL5, APOL3, HEMK2, DIPK1A, SRXN1, PPIL1
Column: ppat.1008851.s008.xlsx-DWN_expec_genes_overlap-Common_to_Duodenum_and_Jejunum

Genes (6): NLRP6, ENC1, XYLB, MFHAS1, SLC46A1, SCAMP5
Column: ppat.1008851.s008.xlsx-DWN_expec_genes_overlap-Common_to_Duodenum_and_Ileum

Genes (31): GPR153, AGRN, UNC13B, CHD3, ZSCAN31, DGKQ, SSH1, PLAC9, SCARF1, DTX4, PDPK1, TECPR2, ARHGEF11, MTHFR, SLC25A34, HIPK2, ADCY6, LMTK1, MYOM3, CYP26B1, BAHCC1, ELFN2, WSCD1, ZXDC, PPP1R3G, ZNF605, MLXIP, KMT2D, CDC42BPB, CAPN15, TTYH3
Column: ppat.1008851.s008.xlsx-DWN_expec_genes_overlap-Common_to_Jejunum_and_Colon

Genes (5): ATP11A, P2RY2, ISX, PRR5L, C11orf86
Column: ppat.1008851.s008.xlsx-DWN_expec_genes_overlap-Common_to_Ileum_and_Colon

Genes (8): TBC1D9B, RNF43, ESRP2, DOP1B, HNF4A, LARP1, NBEAL2, DAGLA
Column: ppat.1008851.s008.xlsx-DWN_expec_genes_overlap-Common_to_Jejunim_and_Ileum

Genes (416): POLR3F, UCK2, MON1A, TMPRSS15, MT1H, ACO2, GCNT4, PEX12, DAB2, GPR180, CCDC127, ENDOD1, RNF20, RPUSD1, ZNF512B, NOL11, KATNIP, ZNF181, ENGASE, COL18A1, STRADB, APPL1, MS4A8, H2BC12, ALDH3B1, ZDHHC23, SHLD2, CHP2, ARHGEF17, IL17D, COBL, CILK1, MRPL30, KLHDC3, ATL1, GTF3C4, MT1M, ZNF41, NOMO3, ZNF302, SLC26A1, SNX7, TMEM64, AMD1, RFT1, MRO, SLC2A2, YEATS2, MEST, GCLM, WDR3, GCLC, FSAF1, PNO1, ME2, SIRT5, ACE, DNMBP, PCM1, PRKCZ, SI, ITGAE, AKR1C3, SAP30L, PLCL2, KHK, ZNF180, ATG16L1, SSX2IP, RAB15, EIF3L, GDI2, CPO, AQP10, MRPL45, TMEM245, CLCN5, IL18, MYO1A, LARS2, MTRR, TK2, ZNF445, ZNF618, LBH, BEST1, CMTR2, CCT5, GPAA1, KCNAB2, RAP1GDS1, ZFP30, PLIN2, SULT2A1, TUBA4A, MBTPS1, AHCY, LAMA1, ZNF589, SIRT4, ADH6, TRAK2, PRDM11, MPHOSPH10, TKFC, ACVR1C, PFKFB4, FRMD4A, PMM2, NOL6, RRP1B, AP3S2, NEK10, NIBAN1, FBXL4, CLASP2, SETDB2, RBM15B, IMPACT, FRAS1, FAM131B, LASP1, OAT, MT1G, ZNF28, NMT1, PEX1, TFB2M, MEP1B, HEATR1, FOLH1, FAM47E, CYP3A4, FKTN, TLR1, VILL, NEURL1B, CFTR, TGFBR2, UGT2B7, LRRC47, MATN2, COG2, ANO4, TGIF1, ZNF35, DUSP14, WDR12, BCL2L15, RIOK2, PTCD2, TSTD2, TBC1D2, RCOR2, SETD7, ECE2, PON3, DPH2, VSNL1, TTC27, APC2, ZNF219, PPID, FRK, SIAE, KLHL11, ILDR1, LYZ, LPCAT3, SUMF2, DDX20, DCBLD1, KLHL34, CES2, ARF3, TSHZ1, ZKSCAN5, NUP37, UMPS, PTAR1, ACE2, PTPRN2, GPATCH11, ANGEL1, LCMT2, KITLG, LRRC3, ZNF92, MT1A, CAMK1, TMEM184C, PKP2, NDUFS1, ALKBH8, ATP8B2, OIT3, CACFD1, NCBP1, MRPL3, PTPRG, G6PC1, KLHL29, ARV1, MAFK, UBFD1, CLP1, MRM2, SORT1, FAM20B, ADPRS, GPRC5B, NID2, RPS6KC1, EGLN1, SPATA2L, RNF216, FAN1, NAT1, TRMT61B, ENTPD5, CCDC25, VNN2, HYLS1, DHFR2, TSLIG3A, FMO4, CSMD2, RARS1, ZBTB39, ZNF614, UGT2B17, SLC12A2, NBN, ACY1, ZNF311, TBL2, SAMD9, CD36, IFNE, GUCY2C, FLRT3, MAN2B1, BLNK, BMP3, F8, DIPK2A, HOMER2, GRK6, ZNF717, RXRB, CPS1, ALG11, TNPO1, TXLNG, L3HYPDH, ZNF468, ZNF124, IRAK1BP1, IGSF5, SLC36A1, PRKDC, CRYBG3, MDN1, ESYT3, MFAP3, DOK3, IPO11, SLC5A1, ZNF45, SMIM31, PTPN3, EVI5L, ESCO2, SLC7A6OS, CEP290, RAD50, DHFR, DNAJC13, ANKEF1, CARD6, SYTL5, CHDH, POFUT1, LAMB1, MARS2, ZFYVE9, CDK4, WDR35, CDK6, TFIP11, TIGD2, ANKRD46, CCDC51, ZPR1, ICE1, C9orf40, PTER, USP45, MXD4, ALDOB, BCL2L14, RBM43, ZFP41, PARP1, ZNF845, PUS3, PLD1, TREH, BCDIN3D, GFM1, AGO1, CCDC86, YKT6, SLC2A5, ZNF281, BRI3BP, TCFL5, MS4A10, CROT, NKAPD1, AMFR, ACSS1, TMEM171, ZNF319, CBR1, PTPN22, ZNF350, CASTOR2, ZNF566, MOCS3, PLA2G12A, SCO1, HBS1L, KLHL35, CANT1, KIAA1143, MYCBP2, PLEKHA2, TNFSF10, FBH1, CSTF1, RETSAT, INTS10, LZIC, NDC1, ZNF396, SDSL, TARBP1, BICD2, TFDP2, RNF144A, SLC3A1, CAMK2G, DDI2, MANEA, PPP1R3D, ZNF708, KPNB1, VNN1, AASDH, INTS7, HIC2, MIOS, NOP56, DMTN, SENP8, UNC5D, VPS26B, HS6ST3, CUL7, ALDH5A1, PROM1, PRX, SLC35E2B, HEATR3, COL4A3, RCBTB1, MRTO4, FASTKD5, RIMKLA, MYH15, WDR36, LDAH, AP3M1, RPL7L1, HDAC11, CP, TRIM32, DUSP3, SF3A3, SYBU, EEF1AKMT1, TMEM140, DCAF13, C1orf216, OXSM, GATM, MAPK13, RHCE, SPTLC3, KLHL23, CYP27A1, MTFMT, CEBPZ, TBCC, PYCR3, ZNF770, GPAT3, ZNF790, PMS1, MT1E, HSPA4, MRPS25, LYAR, PSMC1, PRLR
Column: ppat.1008851.s008.xlsx-DWN_expec_genes_overlap-Unique_to_Duodenum

Genes (91): PITPNM1, RBM20, LIMS2, MYBPC1, MOGAT2, TMEM94, PCNX3, MICAL2, SPTB, RAB11FIP3, SBF1, MYH7B, FAM168B, PRDM16, ZBTB4, CTDSP2, DNAJC5, KSR1, C22orf23, KLHL31, ATXN1L, LTO1, SYT5, NACC2, BRPF3, NHSL3, AVIL, UNC5B, HTR6, SMPD3, ZC3H4, COL5A3, KIFC3, PYROXD2, SREBF2, TMEM164, CTIF, COA7, ZBED4, STAB2, GCN1, KCNG1, DISP2, GAB2, ATP2A3, PTPRF, GPR17, CHST6, SGSM2, DAB2IP, KCNMB3, OSBPL5, ASTE1, STX19, EIF5, RAP1GAP2, C2CD2, PPP1R10, UFL1, INPP5J, TET3, MKNK2, SYNPO, LUZP1, MAMDC4, ZCCHC14, STK35, PITPNM2, UVSSA, B3GALT5, ABCA2, KLHL36, PLCD3, AXL, NUAK1, BRD3, ZNF646, FASN, RGS2, LASP1NB, PDXK, MFNG, ZBTB7B, ABR, CIC, PPFIA4, ACVRL1, SARM1, RXRA, SH3PXD2A, CASZ1
Column: ppat.1008851.s008.xlsx-DWN_expec_genes_overlap-Unique_to_Colon

Genes (216): ASL, BTC, DNAH3, KCNE3, CARS2, USP40, KLHL12, TTPAL, EPHB6, KDM1B, WRNIP1, ABCB10, FERRY3, TXLNA, EEF2KMT, KANK1, SMG6, METTL3, TBC1D4, GLB1L2, MTOR, FAM120A, RPL6, VPS9D1, NMNAT1, NEURL4, NDUFC2, NCLN, VARS1, PARP10, LRRC14, KBTBD3, HMBS, CCDC121, SRM, ZNF485, ZNF395, DNAJC14, CHD1L, SDC3, PI4KA, HES1, DHX32, CCN4, NR2F2, TONSL, MBLAC2, PLXNC1, HDDC2, TUBA1C, INTS8, AGAP3, ASF1A, PACS2, TOR3A, RPGRIP1L, ZNF37A, NUP133, SEC11C, EBNA1BP2, MREG, LZTR1, TASOR, FZD1, RABL6, ZNF253, APBA1, UGT2B15, C1QBP, HECTD1, ADH4, TMTC4, PEAK3, ATP2C2, DPP3, AGFG2, JMJD8, TRPM4, PEX6, CCDC88C, DPH5, FZD7, PRR12, NADK, SNX33, DGCR8, UTP4, ACVR2B, NPR2, CTR9, FBXL19, BATF, ZFP62, PIGW, IPO13, ZNF607, HTATSF1, TNRC18, IL17RD, BCAR3, ARMC6, SMYD4, DCTN1, GAS2L1, FKBP3, IQCN, RNF14, AFAP1L2, GPR68, CEP170B, AKT2, SUOX, ARFGEF3, DVL1, EPN3, ZNF689, MOAP1, CLIP3, TARBP2, MAZ, GYG2, LRRC20, WDR77, LYSMD4, ARAP1, AMACR, DYNLL1, SLC22A23, ACOT11, NELFB, THRB, LRRC71, IQANK1, ZNF16, PKMYT1, PSMC3IP, PPM1H, LNP1, ZBTB40, SOX13, TBC1D7, PARS2, TTL, RCN2, FBXW12, BCS1L, RECQL4, PLK1, CDC42BPG, ALG14, ALDH16A1, SLC38A12, MINK1, SLC10A1, CCT2, AIFM3, MVB12B, B4GALT2, UCHL1, IFIT3, MROH6, CCNF, NUP210, DMPK, TMT1B, MYEOV, MFSD6L, BSCL2, GSTA1, MRM1, ELP1, ANKRD16, PSMD2, KCTD2, SLC27A3, NEK9, AP5B1, LRP3, TWNK, PARK7, ABCD1, POLR3B, ZDHHC16, LLGL1, LZTS2, OBSCN, RPAP1, EXD2, ZNF783, TXNRD3, RIOX2, POLG, POMT2, PRMT5, ZNF658, RWDD2B, ENDOG, MTERF3, PRR5-ARHGAP8, PTPN18, REPIN1, ACKR4, ALG1, DNMT3A, ARHGEF18, LRRC45, RAB5IF, POFUT4, TUBA1B, MOCS2, ALDH1B1, BOP1, INTS1, QRICH2, LRRC66, NAGPA
Column: ppat.1008851.s008.xlsx-DWN_expec_genes_overlap-Unique_to_Jejunum

Genes (17): SLC43A2, C1orf116, DYNC1H1, GRAMD2A, GLYCTK, ZNF629, BOK, ZNF780B, SLC30A2, PCDH1, CLCN7, AKAP1, TOMM40, VWA2, NABP1, OTUB2, LAMC1
Column: ppat.1008851.s008.xlsx-DWN_expec_genes_overlap-Unique_to_Ileum

Genes (1251): KLHL31, GNPAT, TTL, PREB, ADO, MTARC1, ZFYVE9, TSR1, P2RY2, ANO4, IQCN, ELP6, ZNF813, PKD1, ENC1, LRRC66, CLCN5, OARD1, KDM4B, NCLN, REXO1, AGPAT3, CASZ1, ZC3H7B, TUBAL3, DAGLA, ADCK2, ADM2, PPP1R9B, MIEF1, RNF213, PRLR, WDR36, MAPK13, ZBTB40, INPP5A, TTYH3, VILL, ANAPC1, ESRRA, TMEM184A, HCFC1, CDH26, AP3D1, RNF216, ZCCHC3, DDB1, MKNK2, TAB1, LASP1NB, PACS2, ZNF253, PLEKHG2, NEURL4, USP19, MZF1, AFG3L2, SRXN1, STIM1, PPARA, SAMM50, PEX6, WBP1L, SPTLC3, VPS13D, C9orf40, NSMCE3, CNPPD1, FZD1, FAN1, UNG, CRACDL, SLC19A1, FYCO1, CROT, PPP1R3G, ZSWIM3, DUSP14, MUC5B, POLR3H, TBC1D2, DYNLL2, CHD3, NACC2, OSBPL5, SAMD13, ZNF106, MICAL2, NMT1, MGAT1, DISP1, MBLAC2, FURIN, TNPO1, TMEM245, INTS1, ZNF74, PLEKHM2, CSTF2T, IQCC, B4GAT1, RAB11FIP5, MYBBP1A, BAMBI, PIK3R1, SCRN3, XYLB, ZNF425, LRATD1, SCFD2, MYOM2, MFNG, YKT6, SKP2, PDCD2, TPRG1L, TOM1L2, RCN3, ARHGAP35, ZNF658, NAPSA, ILDR1, PLEKHG4, INKA2, FRK, TOMM40, PCNA, LRATD2, C6orf120, PRDM16, ICMT, ICE1, COQ8A, KEAP1, ABCA2, ALG12, IRAK1BP1, NAGPA, ESCO2, CXXC1, PDPK1, PLEKHA6, GPAM, RGP1, FLAD1, MYBPC1, TLN2, ADPRS, ATP8B2, BRD8, AJM1, SACK1F, LRRC71, AKNA, ZNF180, GLMN, HDAC4, STEAP3, MTNAP1, TMEM94, ATIC, RIN2, ADCY6, IRS1, ZNF687, NEK10, RHBDD3, CCDC85C, DTX4, CPLANE2, NOP56, XKR8, PLA2G12A, DTYMK, ITPKB, ADAM22, DYNC1H1, KLHL27, APOB, WASF2, POLG, SAC3D1, HEATR3, CERK, SNX19, CAPN15, MRM2, ABCA3, ENDOD1, TGFBRAP1, TMEM185B, LRP4, ATPSCKMT, HTRA1, MAMDC4, ATXN7L3, CLCN7, LRRC47, CCDC142, RTL10, NECTIN1, GCLC, ZNF45, FBXO10, UNC5D, MT1M, SAP30L, TBCC, IL6R, COASY, CUEDC1, MMP15, SESN3, SPON2, MTOR, TRIM28, CD99L2, LIMS2, NCAPD2, ABCF2, PDPR, CHRNA10, LAMC1, L3HYPDH, HMGCS2, EPN3, B3GALT6, TPRN, ASB13, TBC1D13, SNX17, LETM1, SRSF8, TRMT6, THEM6, TGFBR2, ATP11A, IMPDH2, PPM1F, LAMA1, WFIKKN1, HENMT1, MCRS1, CCT6A, CHST6, HSPA8, RIOK2, CUL7, NLRP6, SSH1, MYH15, ZNF595, TIMM21, SEC24C, ZBTB4, PGBD2, NR2F2, FSIP2, XPO6, WDCP, PPP1R3D, ORAI2, SDC3, RHOBTB2, TECPR1, TFIP11, POLR1B, ZNF790, ACOT4, ZNF181, CLBA1, ACTR1B, TBC1D7, GPR153, SMYD5, ARMC5, IL17RE, SGSM2, SOX12, C1orf116, ZDHHC14, ISX, SREBF2, SLC25A12, ZNF587B, SMG5, SCYL3, PTPA, CAMKK2, DFFB, PSKH1, HCN4, MNX1, RFT1, HGH1, PRX, SCAND3, PKP3, PARP1, DDX51, IVD, DMPK, DIS3L, TBC1D14, ACOT11, TMEM139, SLC9D1, TFAP4, ELFN2, TXLNA, RNF144A, BCR, SCO1, PTPRU, RCOR2, PEX1, RAB40B, LRP10, TMEM129, STRIP1, P3H4, TMEM102, ATP2A3, TECPR2, GCNT4, ABCE1, INTS10, DOLK, ANKZF1, PRKCZ, OPLAH, HHAT, ANKRD54, CCND1, DPP9, CHLSN, CPT2, FIZ1, ZBTB12, DNAAF2, WRNIP1, ZNF614, PSMD2, SLC24A1, TPPP, THNSL2, ATXN1L, ZC3HC1, METTL13, BTBD9, LYNX1, LRRC14, IFT70A, UNC93A, NATD1, PELI3, ZMYND15, LZTS3, LIMD1, RNASEL, TRAM2, GPR17, IMPACT, H6PD, SLC10A1, PLA2G4F, ENGASE, KIF21B, CCDC71, RASSF9, SH3PXD2A, EPOP, APEH, FRAT1, NCDN, ANKRD52, MAT2A, KBTBD3, ZNF37A, FBXL19, ZNF780B, LRRC45, ZFP30, CITED2, FLOT2, MON1B, KREMEN1, CAMK2G, ERCC4, THRA, DGKD, FZD7, ELMO3, AGGF1, PUS3, EMILIN2, IRF2BP1, PTPN22, ARHGEF17, DEAF1, ABCD1, KCTD2, CYP2R1, SLF2, RRP1B, TCFL5, MAB21L3, GLIS2, MYO18A, GEMIN4, WDR81, THAP12, NUDT16, MESP2, CDC42BPB, ZKSCAN5, TAOK2, RAB11FIP3, RNF123, ZNF302, IQSEC1, ST3GAL6, HACL2, DGKZ, ZNF783, PRR5L, FASTK, SNX8, CBX6, PCSK6, AKT1S1, RASSF10, NDUFC2, SLC25A15, STAB2, ZNF525, C22orf23, NUP210, ZNF311, PPP6R2, LDLRAD2, EPPK1, MMP24, SCAP, TMCC1, APOL3, KLHL12, DGCR8, EPHA1, KIF1C, REXO4, CYTH3, OPA3, SETD7, IQANK1, TMEM236, DGKQ, NABP1, TNNI1, ENTR1, SP5, TRIM35, CASTOR2, HYLS1, TMEM140, OBSL1, KANK1, ZNF629, IPO13, AIMP2, AGMAT, SKI, MAN2A2, MINK1, CILK1, DDX20, IP6K1, PEX12, IRAK1, NGEF, RCC1L, C8orf33, LTK, COG8, TOE1, NDST1, ANKS6, GIT1, ZBTB7B, GPR180, NDOR1, ZBTB39, PLK1, SACK1H, HPS6, ZNF607, NISCH, FCGBP, ATG16L1, TBC1D4, PDXK, DYRK1B, TMEM201, C11orf86, MAF, AMIGO1, TRIM8, CEP164, TMEM171, SYT12, GFM1, PMM2, HS6ST1, SYK, COL5A3, PATZ1, TRNP1, TBC1D9B, PYGB, PCNX3, KRT80, DCAF11, TMEM192, HMBS, ADCY3, TBCD, PEX11A, AIRIM, SLC43A2, ZNF618, NEK9, CCL14, TMEM64, TLR5, DSTYK, STX19, RECQL5, SIRT4, MEP1B, DCAF13, ZC3H8, KDM4A, MRTO4, SSX2IP, LBH, NHSL3, NBEAL2, TYSND1, CHP2, NLRX1, MCM3AP, ATXN7L3B, MPV17L, MANEAL, VPS9D1, TOR4A, SLC38A12, ATG9A, CLEC18B, TRIB1, CCNO, FAM217B, CHTF8, KLHL18, ZNF544, MOCS1, ZSCAN31, SEPHS1, ASL, FASN, ASTE1, CTDSP2, XYLT1, ZNF517, ADH6, PARS2, NUAK1, DENND1C, FHIP2B, CTIF, PLEKHS1, GNB1L, PKDCC, SLC35D1, CYB561, ROGDI, ZFP41, CDC42EP4, ITPRIPL2, BEST1, MTRES1, CENPB, TSTD2, OLFM2, AGRN, MBD3, MED22, NOTCH1, ACY1, TCOF1, GPAA1, MAPKAPK3, PM20D2, MLXIP, EARS2, GPT2, WDR3, MCF2L, TFB2M, MT1H, SCRIB, TYRO3, PTER, ZBED8L, SLC2A5, SENP8, KNOP1, ARHGEF37, EEF2K, IQCE, TSHZ1, BLTP2, IBA57, MDN1, RAB11FIP2, JAG2, PPIL1, CDC42BPG, UFL1, TSR3, PITPNM3, ELF4, RAB3D, NEU3, KAT14, AP3M2, CPS1, THEM5, CLP1, ZNF786, LTO1, CCNF, UBTF, LYSMD4, RNF170, STK35, PKN1, PRRC2B, FADD, DHFR2, ARF3, SLC25A38, ZNF334, DPH2, PODXL, MRS2, PEAK3, AGFG2, ZNF319, ZNF775, MOCS3, BRD3, HIF1AN, QRICH2, CFTR, GRK6, FEM1A, ZFP3, TRIM27, KBTBD12, ZBTB3, WSCD1, SPTBN5, SPTB, TMEM109, CYP2D6, MLEC, ZNF48, CARS2, SLC68A1, ZNF30, RAB11FIP4, SORT1, UBE3C, TLCD3A, ASTN2, TIGD5, JMJD4, FBXW2, ATL1, PIP4K2B, KSR1, ZFPM1, FGD3, ZHX3, ADGRL1, PTGR3, RPL7L1, TOMM40L, PRKX, ZBTB14, RIOX1, ITPKA, NIBAN2, ABHD6, PTPRB, AGO1, ZBTB47, PLCB3, ZSWIM9, TMEM79, GLE1, SLC26A1, MTIF2, KCTD18, RBM15B, TTC7A, DENND11, KHNYN, ZNF320, OSBPL7, USP5, CASP9, B3GALT5, NT5DC2, CCNQ, WNK2, TIPE1, MFHAS1, POMT2, COLGALT2, EGLN1, AGAP3, RAP2B, NR2F6, BAP1, BPTF, SIX5, DENND4B, PINK1, VARS1, ARPIN, ARHGAP10, IFRD2, C2orf72, MARS2, POLR1A, FGFR3, TSPAN17, NUDT18, NOL6, PSPH, TMEM127, HEATR5A, FRAT2, CTBP2, APBA1, PABPC4, CTDSPL, ACSS1, ABL1, DIP2C, ACVR2B, TSPAN14, RECQL4, FOXA1, POMGNT1, ARRB1, ZNF285, FBXW12, FLRT3, KHK, NIPAL3, GPRIN3, PTCD2, TOR1B, NIPAL1, ARHGEF11, AIFM3, CFAP410, GEMIN5, TSSK6, SLC26A2, LYRM7, GNA11, KLHL23, UNC119B, KLHDC7A, ALDH3A2, BAHCC1, LASP1, VARS2, RAP1GAP2, AP2A1, SYDE2, ZNF552, ABCC2, SAMD12, ZNHIT2, FBXO9, DVL1, TXLNG, POP1, MOAP1, UCK2, TACC3, SIDT2, GPR137, SCRN1, CDC23, EIF5, PITPNM1, BOK, FAM171A1, UBN1, PNPO, COA7, ALAD, NOL3, CCDC137, IPO5, LLGL1, SPHK2, EIF4EBP2, NEU4, GRAMD4, NSD1, CANT1, ZNF551, LSS, GNA12, TCHP, ARMC6, TMEM80, BTBD2, URB2, HDHD5, ZFTA, SLC2A2, WDR12, APPL1, AP3S2, MGAT3, COG2, TMEM229B, SEC14L5, SCARF1, HAS3, UBAP1L, ADCY9, AMACR, GALNT10, REPIN1, SLC52A2, JADE2, TK2, EDEM3, KLHDC3, ANKRD16, SPRTN, RXRA, KIAA2013, SDR42E1, SOX13, MREG, SLC25A20, STARD7, GRAMD1B, UNC5B, TSPAN33, BICD2, P2RY1, BRPF3, GLTP, MXD4, SRPRB, TNFRSF10D, MGAT5, MGAT4B, SLC30A2, MTRR, SLC45A4, INPP5J, SYT5, CEBPA, ANKRD46, MRPS17, MAP3K21, EML3, PFKFB4, MAZ, SLC45A3, TGIF1, GPD1, SLC25A42, LCMT2, LRIG1, HR, CAD, FAM53B, MYOM3, ITPR3, IRGQ, SYNM, KIF13B, TCAF2, MAPKAPK2, JRK, AVIL, TNS2, SDSL, TXNDC5, ALDH3B1, BSPRY, SYNPO, PYCR3, HOMER2, ZNF282, CLMN, SOX15, LMNB2, ADH4, LZTR1, SH3BP5L, RNF20, FHOD1, SLC25A19, ZC3H4, AMDHD2, CSTF1, SYBU, NF2, PGPEP1, SFRP5, PGBD4, DNAAF5, MLYCD, POLRMT, SUOX, BCS1L, HIPK2, FBXL6, ZBED4, TEX2, TLN1, ACACA, ANKFY1, ZNF468, ABR, ATRN, ZNF784, WDR5, DCBLD1, DOK3, ACTL10, ARAP1, TMEM164, PMS1, DOP1B, CLUH, FUT4, PRKAR2A, PLAC9, ARHGAP45, KIAA1549L, RTL6, RFX5, TTLL1, SLC25A10, OGFOD3, TWNK, EXTL3, DAPK1, GCNA, ADAM15, PSD4, ALDH5A1, RIMKLA, ACOX2, AGAP1, KLF13, NEURL1B, ACE, RIC8A, GLB1L2, MROH6, ANKEF1, BRPF1, B4GALT2, NMNAT1, SOCS7, PHETA1, TRMT61B, RFC4, TNRC18, SLC46A1, SLC30A5, TOR3A, DIPK2A, ZBED8, PTPRF, INTS5, CCM2, AXL, GRIN3B, AMFR, TUSC1, SPOUT1, ZNF512B, EVI5L, PPAT, DNAJB2, NOM1, CNNM1, SIGLEC15, SURF6, KRCC1, DISP2, PLCD3, ANKRD23, RPUSD1, NOP9, SLC4A2, FBXO41, CDAN1, PEX5, SMCR8, ABCB10, CACFD1, ACACB, LUZP1, BRF1, CYP26B1, CDK6, FOCAD, FAM168B, POMGNT2, MKS1, YEATS2, ZNF740, WDR82, RETREG2, SCAMP5, NELFB, DMTN, TMEM63A, PARP10, SPTBN2, PI4KA, DNAJC5, ZBED1, TBC1D24, SMG8, EPHA10, DEGS2, ZNF768, NINL, HIC2, CCDC17, HNF4A, THNSL1, TEX261, EEF2KMT, RNF43, KIFC3, THAP9, VPS26B, RAB15, KMT2D, POFUT1, SH3BP4, SPATA2L, KLHL36, MOGAT2, FERMT1, BRAT1, SLC25A34, COX19, ZBTB42, USP22, NR1H4, DCTN1, CDK20, ARHGEF18, CDCA7L, PTPN3, PITPNM2, COX18, EIF3B, CYB561D1, PCSK7, CCDC51, LARGE1, SOWAHB, ZSCAN29, ZXDC, FSAF1, SBF1, MT1G, SNX29, RPUSD2, ZCCHC14, VAC14, PTPN18, KRT15, DKC1, BRI3BP, ZNF488, TMT1B, NACC1, EPHB6, CYP27A1, SULT2A1, NOC2L, UBL4A, MAVS, GCN1, HECTD3, TRHDE, TNFSF10, PPM1H, PCDH7, PNPLA6, TEDC2, PHETA2, AQP11, BOP1, GAS2L1, TRAK2, RAG1, TBC1D16, ENTPD6, CMTR2, TRIM68, ABHD15, ESRP2, CCN4, TMEM250, POLE, LRRC20, CNNM3, ZNF75A, GP1BA, HSD3B1, ZNF605, CYP4V2, ACVR1C, PYGO2, TMPRSS15, DNAAF10, TONSL, AP4S1, KCNAB2, PPP1R26, ZSWIM5, LMTK1, SYTL3, KIAA0513, LRRC3, KCNE3, DHX37, NCOA5, RABL6, TRIM65, FASTKD5, CLIC6, ZNF862, CHDH, LENG9, SLC9A3, PLXNB1, RPS6KA4, VOPP1, ATP13A2, ERICH5, TTPAL, PTPRG, SH3TC2, L3MBTL2, PDXP, RNF31, DUSP3, SMYD4, SPSB1, MEGF8, KIF7, PRR12, BST1, NCOR2, PXMP4, TEF, HDAC11, ESRRG, ZFP62, TAS1R3, GPRC5B, AKR7A2, TSC2, RPAP1, MAPKAP1, STRADB, MTHFR, SACK1E, NSUN5, DNMT3A, SNX30, ZNF589, CCDC88C, CBX7, DIPK1A, CYB561A3, PRMT6, PPP1R10, VSIG10, KIF13A, CPTP, CCDC127, OBSCN, PSTPIP1, TSEN2, THUMPD1, ERBB2, CCDC9B, MIS12, ZNF395, MIOS, VANGL1, FAM131B, SLC27A4, SLC35C1, FANCF, NCR3LG1, CAVIN1, MEPCE, TKFC, EHMT2, G6PC1, ZNF594, PTPRN2, TCEANC2, SEMA4F, NLRP2, EEPD1, LARP1, HTATSF1, BEND3, SETD1A, ZNF689, CLCN2, CHPF2, C1orf226
Column: ppat.1008851.s008.xlsx-DWN_ehec_sig_p_val_0_05-GeneSymbol

Paper: PMC7553275 (part 5 of 8)
